Paper: PMC5860605
Source: Rummagene, which extracts columns of genes from supplementary tables. Genes are given as human symbols even where the study used another organism, and not in the table's order.

Column: btx623_diffloop_supplement_23september.docx-2-Promoter_Gene_s
Caption: **Supplementary data**  Click here for additional data file
Genes (7): TTC6 KRT80 ZMYND8 MAT2A EEF1A1 SPTSSB TSPOAP1
